Paper: PMC7881348
Gene lists read by software from the paper's tables and supplementary files (Rummagene). Names were converted to human gene symbols, whatever the organism studied; row order is not kept.

Column: PHY2-9-e14749-s001.docx-2-Gene_name
Caption: the central airway of lung slices overexpressing SP (p = 0.0015; Figure 1c,d; Table **S1**)  Table S1‐S4  Click here for additional data file
Genes (79): AIMP1, BMP2, C5, CCL1, CCL17, CCL2, CCL20, CCL21, CCL22, CCL3L1, CCL4, CCL5, CCL8, CCR1, CCR10, CCR2, CCR3, CCR4, CCR5, CCR7, CD40LG, CD70, CSF1, CSF2, CSF3, CXCL10, CXCL11, CXCL12, CXCL9, CXCR2, CXCR4, FASLG, FLT3LG, IFNG, IL10, IL10RA, IL10RB, IL12B, IL13, IL16, IL17A, IL17B, IL17F, IL18, IL18R1, IL1A, IL1B, IL1RN, IL21, IL23A, IL27, IL2RB, IL2RG, IL33, IL4, IL4R, IL5, IL5RA, IL6, IL6R, IL6ST, IL7, IL7R, IL9, IL9R, LIF, LTA, LTB, MIF, NAMPT, OSM, SPP1, TGFB2, TNF, TNFRSF11B, TNFSF13B, TNFSF14, TNFSF4, VEGFA
